Gene lists read by software from the paper's tables and supplementary files (Rummagene). Names were converted to human gene symbols, whatever the organism studied; row order is not kept.

Genes (27): ATP5F1B, PDHB, GAPDH, PFKM, PSPH, ADI1, NDUFA3, ACLY, HK1, OGDH, SHMT1, HK2, PHGDH, ATP5ME, LDHA, GOT1, IDH2, DLD, CYC1, AMD1, RPS20, PSAT1, ATP5MG, ALDOA, ATP6AP1, NDUFA11, SRM
Column: oncotarget-07-1633-s005.xlsx-Foglio1-PDK1
Caption: The Primer3 0.4.0. program was used for primers design using default parameters. See **Fig. S14**

Genes (119): ELF5, SREBF2, TEAD1, THAP1, NKX3-1, NR2F1, RFX2, ARID3A, USF1, ESRRA, SPI1, DUX4, STAT1, EHF, MAFF, NFATC2, IRF2, NR4A2, PBX1, FEV, MEF2A, NFIC, MEF2C, USF2, FOXP2, EGR1, E2F6, ZBTB33, ELF1, TP53, SPIB, HINFP, ESR2, HSF1, ZNF354C, BRCA1, RUNX2, FOSL2, REL, FOXL1, HOXA5, TFAP2A, ETS1, ELK4, SOX10, FOXA1, FOXO3, EGR2, NFYB, YY1, REST, JUN, CDX2, STAT3, SP2, FOXP1, NR2C2, FOXF2, SP1, CEBPB, TCF7L2, FOXD1, FOSL1, FLI1, TBP, MAX, TBXT, NFYA, HNF4G, NRF1, NR3C1, CREB1, TP63, TFAP2C, CEBPA, NFIL3, RREB1, PLAG1, RFX5, ZNF263, EBF1, HNF4A, ELK1, JUNB, FOXH1, SRF, FOXC1, E2F3, NFE2L2, ESR1, SRY, PAX5, CTCF, GATA2, SREBF1, HNF1A, INSM1, ZEB1, RUNX1, HLF, KLF5, HNF1B, GATA3, NHLH1, AR, MAFK, FOXI1, RELA, PRDM1, PPARG, GABPA, NFKB1, E2F1, SOX9, JUND, POU2F2, E2F4, IRF1, FOS
Column: oncotarget-07-1633-s004.xlsx-GM_SREBP1-NAME; oncotarget-07-1633-s004.xlsx-GM_SREBP2-NAME; oncotarget-07-1633-s004.xlsx-hep_SREBP1_pravastati-NAME; oncotarget-07-1633-s004.xlsx-hep_SREBP2_pravastatin-NAME; oncotarget-07-1633-s004.xlsx-hep_SREBP1_insulin-NAME
Caption: TFBSs is measured as “global” or “local“, depending on the robustness of the overlap (**Fig. S10**)

Paper: PMC4811486 (part 3 of 3)
